Paper: PMC6224397
Source: Rummagene, which extracts columns of genes from supplementary tables. Genes are given as human symbols even where the study used another organism, and not in the table's order.

Column: 41598_2018_Article_34291.nxml--Gene
Caption: lncRNAs. Therefore, we identified 6 genes may be regulated by their associated lncRNAs (Table **3**)  DE lncRNAs and their co-expressed geneMYO1GTIMM29CARM1ADGRB1SEPT4DESI2
Genes (6): TIMM29, CARM1, SEPTIN4, DESI2, MYO1G, ADGRB1
